Paper: PMC10129429
Source: Rummagene, which extracts columns of genes from supplementary tables. Genes are given as human symbols even where the study used another organism, and not in the table's order.

Column: JO2023-6318548.nxml--Parameters_pg_ml; JO2023-6318548.nxml--Parameter_pg_ml
Caption: IL-1β, and IL-22 in noninfected CML patients is higher than that of healthy people (**Table 3**)  Expression of cytokines in different types of infectionIL-4IL-5IL-6IL-8IL-10IL-12p70IL-1βIL-2IFN-γTNF-αTNF-βIL-17AIL-17FIL-22
Genes (9): IL10, IL17A, IL17F, IL1B, IL2, IL22, IL4, IL5, IL6
